Gene lists read by software from the paper's tables and supplementary files (Rummagene). Names were converted to human gene symbols, whatever the organism studied; row order is not kept.

Genes (8): C4A, C7, C6, C12orf57, C2, C5, C3, C9
Column: 500_2023_Article_8336.pdf-10-Unnamed_0; 500_2023_Article_8336.pdf-11-Unnamed_0

Genes (5): FUT1, MLC1, PSMD1, SLC7A4, DMPK
Column: 500_2023_Article_8336.pdf-10-Unnamed_1

Paper: PMC10156080
